Gene lists read by software from the paper's tables and supplementary files (Rummagene). Names were converted to human gene symbols, whatever the organism studied; row order is not kept.

Genes (19): CSF1R, ABL1, FLT4, ABL2, RAF1, LCK, FLT3, RET, YES1, FYN, PDGFRB, KDR, EPHA1, NTRK1, BRAF, EPHA2, PDGFRA, DDR1, KIT
Column: v1.xml-Table_3-Drug

Paper: PMC3068558
